Paper: PMC5904110
Source: Rummagene, which extracts columns of genes from supplementary tables. Genes are given as human symbols even where the study used another organism, and not in the table's order.

Column: 41467_2018_Article_3936.nxml--Gene_name
Caption: of small molecules with cytoplasmic proteins, resulting in underrepresentation of cell-surface proteins in these studies**1**  Folate-receptor candidates identified using folate-based HATRIC-LRCVTNALCAMCD44MUC16FOLR1CD97VASNPODXLCD55ENGL1CAMAHSGMCAMITGA6ITGA5ITGAVCPM
Genes (16): ENG ALCAM FOLR1 CD55 MUC16 PODXL ITGA6 VASN CD44 VTN MCAM AHSG ITGA5 ITGAV CPM L1CAM

Column: 41467_2018_3936_MOESM1_ESM.docx-9-Gene_Name
Caption: tri-functional compound, HATRIC, with an acetone-protected hydrazone, an N-hydroxysuccinimid (NHS), and an azide (Fig. **1**)  Supplementary Information
Genes (6): EGF ACAA1 TMED7 EGFR FLNA SLC16A3

Column: 41467_2018_3936_MOESM1_ESM.docx-10-Gene_Name
Caption: tri-functional compound, HATRIC, with an acetone-protected hydrazone, an N-hydroxysuccinimid (NHS), and an azide (Fig. **1**)  Supplementary Information
Genes (24): TOR1AIP1 LAMB1 UGGT1 ASPH CALU LMAN2 TOR1AIP2 CRTAP CPM CALR ABCC1 SDK2 RPN2 SLC29A1 CD151 NUP210 SLC19A1 ABCC4 CANX PLD3 IKBIP RPN1 CLPTM1 APMAP

Column: 41467_2018_3936_MOESM10_ESM.csv--PROTEIN; 41467_2018_3936_MOESM11_ESM.csv--Protein
Caption: 7, which was not possible with TRICEPS-LRC (Supplementary Figures 5 and 6, Supplementary Data **8**)  Supplementary Data 8
Genes (8): CD63 SLIT2 NPTN TF TRIO ADAT1 CD44 ALCAM

Column: 41467_2018_3936_MOESM16_ESM.xlsx-supplementary_table-Unnamed_0; 41467_2018_3936_MOESM17_ESM.xlsx-NormInfectionScores_and_Stats-Gene
Caption: further analysis as siRNA treatment failed to deplete it (Supplementary Fig. 9, Supplementary Data **14**)  Supplementary Data 14
Genes (21): RPN2 NUP210 RPN1 CALU CPM TOR1AIP2 LAMB1 PLD3 CLPTM1 CANX ASPH ABCC1 LMAN2 TOR1AIP1 CD151 ABCC4 CRTAP UGGT1 SLC19A1 SDK2 APMAP
